Paper: PMC9426641
Gene lists read by software from the paper's tables and supplementary files (Rummagene). Names were converted to human gene symbols, whatever the organism studied; row order is not kept.

Column: fnut-09-970206.nxml--Unnamed_0; fnut-09-970206.nxml--Unnamed_1
Caption: the integrity and reliability of information, the cumulative variance contribution rate should be over **8**  Main component score and comprehensive score of soy saucesControlAACTSAA+CTSSS2SS4SS6SS10NS2NS4NS6NS10
Genes (6): NRAS, TEAD1, TTR, SOS1, BTNL2, LZTR1
